Gene lists read by software from the paper's tables and supplementary files (Rummagene). Names were converted to human gene symbols, whatever the organism studied; row order is not kept.

Genes (10): AGR3 BCAM CELSR1 MIEN1 NAT1 PIP4K2B SEC23B THTPA TMEM51 ULBP2
Column: MOL2-15-429.nxml--Gene_symbol_a
Caption: from malignant cells, normal cells, or TILs, we performed an extensive IHC analysis of **1**  Detailed information for the top 10 candidate proteins found to be DA in TIF samples obtained from luminal, Her2, and TNBC BC subtypes. Parentheses around arrows denote a protein was borderline significant (i.e., corrected P‐value < 0.05, and log‐fold change close to, but not quite reaching, the cutoff of −|+ 1) (a) Primary UniProt nomenclature, (b) Primary SwissProt nomenclature, (c) see Table S6 for details, (d) Arrows denote abundance directionality (up or down) in TIF samples, (e) see Table S7 and Fig. 7 for details, (f) see Fig. 7 for details, (g) see Fig. 7 for details, (h) see Table S8 for details, (↓)—borderline significant. Additional references in table are [104, 105, 106, 107, 108, 109, 110, 111, 112, 113, 114, 115, 116, 117, 118, 119, 120, 121, 122, 123, 124, 125, 126, 127, 128, 129, 130, 131, 132, 133, 134, 135, 136, 137, 138, 139, 140, 141, 142, 143, 144, 145, 146]LuminalAGR3BCAMCELSR1MIEN1NAT1PIP4K2BSEC23BTHTPATMEM51ULBP2

Paper: PMC7858121
